Gene lists read by software from the paper's tables and supplementary files (Rummagene). Names were converted to human gene symbols, whatever the organism studied; row order is not kept.

Genes (38): C1QBP CHCHD7 CMC1 CMC2 COA4 COA6 COX10 COX11 COX15 COX16 COX17 COX18 COX19 COX20 COX5A COX6A1 COX7C COXFA4 FDX2 HIGD1A HSPA9 IMMP1L LRPPRC MT-CO1 MT-CO2 MT-CO3 OMA1 OXA1L PET100 PET117 PNKD SCO1 SCO2 SLC25A3 SMIM20 SURF1 TACO1 TMEM177
Column: ijms-19-00662.nxml--Humans
Caption: are unique to mammals, and 44 proteins are shared by the two organisms (see **Table 1**)  COX subunits and assembly factors identified in yeast, humans and ArabidopsisCOX1COX2COX3COX5bAT1G80230AT1G52710COX4-1, COX4-2 a-COX5ACOX7A1, COX7A2 aCOX7CCOX8-1, COX8-2, COX8-3 aCOX6C, COX7B, COX8A, COX8BCOX6B1, COX6B2 aAT5G57815AT4G28060AT1G32710COX6A1 a COX6A2 aOXA1LAT2G46470COX20COX18IMMP1IMMP2NDUFA4NDUFA4L2COX10COX15FDX2AT4G21090ADRSURF1AT1G48510SCO1SCO2COA6COX11COX17AT1G53030COX19AT1G69750COX23PET191CMC1CMC2SLC25A3MITOFERRIN-1MITOFERRIN-2COX14 (C12orf62)COX16HIGD1ASupports the formation of a class of COX-containing supercomplexes cCOA1/MITRAC15COA3/MITRAC12COA4MITRAC7MR-1STMEM177PET100PET117LRPPRCTACO1OMA1C1QBPHSPA9AT5G09590

Paper: PMC5877523
